Paper: PMC3596254
Gene lists read by software from the paper's tables and supplementary files (Rummagene). Names were converted to human gene symbols, whatever the organism studied; row order is not kept.

Column: 848.nxml--Gene
Caption: the cAMP signaling pathway decreased the ability of DIAPH1 to copurify with most proteins (**Table 2**)  Effect of Bt2cAMP on the interaction of DIAPH1 with binding partnersGeneTLN2HERC1ACTG1ACTBHSP90B1DIAPH1PACSIN3DNAH7KIF1BTUBBTUBA1CVIMMYH9VCP
Genes (21): HERC1, TUBB, TUBA1C, TUBA3D, DNAH7, DIAPH1, HSP90B1, VIM, PACSIN3, ACTG1, OSBPL2, AKAP13, MAP4, VCP, SOS1, TLN2, FGD6, KIF1B, OSBPL10, ACTB, MYH9

Column: 848.nxml--Unnamed_0
Genes (14): VCP, TLN2, TUBB, HERC1, ACTB, VIM, ACTG1, DNAH7, PACSIN3, TUBA1C, MYH9, KIF1B, HSP90B1, DIAPH1
